Paper: PMC9813976
Source: Rummagene, which extracts columns of genes from supplementary tables. Genes are given as human symbols even where the study used another organism, and not in the table's order.

Column: nihms-1763461.nxml--Up-down-_stream_gene
Caption: of 24 SNPs which were used to construct our FDA-based PRS, i.e. FDA24 PRS (**Table 2**)  24 SNPs identified as significant predictors of children’s weight gain patterns by functional data analysis.SNPs and corresponding weights in bold are the top five SNPs and are used in FDA5 PRSDNAJC6ZNF648NR5A2NAV1RHOUNOL10FOXP1TNIP3FABP6MTCH1RNF144BPTPRN2PPP1R3APORSEC61GOLFM1BRINP1LINC00557RBFOX1DNAH9BAIAP2TGIF1TIAM1ELFN2
Genes (14): CACNA1E CCNJL COL5A1 DLGAP1 EIF4E3 FGD2 GPC6 HPCAL1 LEPR LGALS1 RPTOR SHISA6 UBE3C VSTM2A
